Source: Rummagene, which extracts columns of genes from supplementary tables. Genes are given as human symbols even where the study used another organism, and not in the table's order.

Genes (9): CLIC1 CREB3L4 EIF4B GNPNAT1 GSK3A HDGF SERPINA3 SMAD2 TNFRSF6B
Column: v1.xml-Table_1-Protein

Paper: PMC13804895
